Paper: PMC12089846
Gene lists read by software from the paper's tables and supplementary files (Rummagene). Names were converted to human gene symbols, whatever the organism studied; row order is not kept.

Column: S2059866125000676sup002.pdf-0-Unnamed_0
Genes (29): ACTA2 ACTC1 APC APOB ATP7B BMPR1A BRCA1 BRCA2 CACNA1S COL3A1 DSC2 DSG2 DSP FBN1 GLA KCNH2 KCNQ1 LDLR LMNA MEN1 MLH1 MSH2 MSH6 MUTYH MYBPC3 MYH11 MYH7 MYL2 MYL3

Column: S2059866125000676sup002.pdf-1-Unnamed_0
Genes (28): NF2 OTC PCSK9 PKP2 PMS2 PRKAG2 PTEN RB1 RET RYR1 RYR2 SCN5A SDHAF2 SDHB SDHC SDHD SMAD3 SMAD4 STK11 TGFBR1 TGFBR2 TMEM43 TNNI3 TNNT2 TP53 TPM1 TSC1 TSC2

Column: S2059866125000676sup003.pdf-0-Unnamed_0
Genes (7): CYP2C19 DPYD G6PD NUDT15 SLCO1B1 TPMT UGT1A1
